Gene lists read by software from the paper's tables and supplementary files (Rummagene). Names were converted to human gene symbols, whatever the organism studied; row order is not kept.

Genes (68): NR4A3, CCL3L1, GLUD1, PKM, TNFAIP8, GBP2, RGCC, SLAMF1, CRTAM, HSP90AB1, ICOS, BATF, SRGN, CD48, PGAM1, SFPQ, SEMA7A, RNF19A, RBM8A, IL21R, TM2D3, RGS16, GPR171, IARS1, ZNF593, NFKBID, EGR2, GZMB, SLC7A5, CCL4, SPRY1, ARHGEF2, NDFIP1, SLC7A1, EVI2A, MAP2K3, CCL3, RASSF5, FABP5, RAN, MTHFD2, PARK7, NDFIP2, EGR1, JARID2, HNRNPA2B1, PIM3, CD82, CCL4L2, PHLDA1, NR4A2, CFLAR, SLC3A2, SLA, RILPL2, VSIR, BCL2L1, FASLG, IFNG, TNFRSF9, IRF4, NAMPT, NR4A1, ZFP36L1, PRNP, WARS1, SLC1A5, TARS1
Column: EJI-55-e202451371-s003.csv--gene

Genes (1143): TOX, RPL17, FOXN2, SRSF10, ZFP36L1, RPS13, RPL21, SAMD9L, POLR1G, TPP1, BTN3A2, MX2, TIMMDC1, MYC, ZEB2, AKAP5, HDGFL3, ANK3, RAB24, PTGER2, RPL38, LSP1, TFRC, CXCR4, POLE3, RPS14, GCNT1, TKT, IFNG, PCK2, TOMM5, ARL5A, TMEM140, MTHFD1, WDR43, ISG20, AHI1, IFRD1, MIF, PRPF19, EOMES, CSRNP1, TAPBP, TMEM70, RAB9A, COX5B, SACS, CD6, PA2G4, HIF1A, YBX1, RRP7A, GEM, AQP3, LDHA, TRAF5, MAD2L2, MAP3K8, EEF1B2, SLC25A6, PNP, FADD, FAU, AEN, KMT2A, STAT4, NPM1, PAICS, CD74, RPL10, CISD3, SNRPD2, ELOB, CTNNB1, G3BP1, HLA-DRB5, CD38, MSI2, BUB3, MAST4, PRKAG1, IAH1, MAT2B, NELL2, TSTD1, EIF3M, HAPLN3, NR4A1, WDR12, IL2RA, NOP53, SPEN, CD9, GZMB, CNIH4, RHOB, ASB2, HSPA1A, R3HDM1, PLEC, TAP1, MT-ND2, DECR1, RPSA, JARID2, SMIM15, RPLP1, CLEC2D, KDM6B, SMS, SLC1A5, RPL27A, M6PR, UGCG, EID1, ANXA5, FKBP11, PCGF5, CTSC, CMTM3, ERP44, CTLA4, ACTB, WAS, VAMP5, CDK6, TNFSF10, CMTM6, SPN, RRS1, IL2RG, CARS1, RALY, BTG1, GGA2, SEPTIN1, ACTR3, TNFRSF1B, SMDT1, EZR, NCOR2, TES, COMMD8, RPL18, DCAF11, SLBP, RGS1, ATP5PF, DYNLL1, PDE4DIP, DNTTIP2, CCL4, DDX18, KPNA2, S100A4, EIF4B, PLIN3, BST2, SECISBP2L, PPA1, USP8, CD5, RIN3, IRF7, TLN1, PPIA, RDH10, ARL4A, TRAF3IP3, PRKCH, TGOLN2, PPP1R12A, DUSP2, ARHGDIB, HLA-DPA1, VPS28, ATF6B, CTDSP1, WDR1, PHGDH, FASLG, SYTL2, TPT1, TSPYL2, MPG, PSMB9, ARLN, OSBPL8, CYFIP2, MFF, PPP1CA, ATP5IF1, SNU13, CCL3L1, NFKBID, LTB, ARRB2, PFN1, NACA, ROCK1, KIR2DL4, ATP8B4, SF3B5, CXCR3, SERAC1, KDELR2, ID3, PSMB8, NAA20, GNPDA1, BARD1, EIF1AY, RCL1, WIPF1, POLR3H, RASAL3, TRAF1, NSD3, SYNJ2, GNB2, SERINC3, FUNDC2, DUSP10, RPL36, HIGD2A, HSPA8, IL18RAP, CAMTA2, ANXA6, BPTF, FOSL1, RPL36AL, CD82, RPL7, SLTM, KLRD1, AHNAK, APOBEC3C, KIF5B, FBXW11, TRIM69, FAM3C, MOB3A, TMSB4X, ACADM, TSHZ2, TPR, PLPP1, DDX21, STAG2, CCT2, ARID3B, NR3C1, UBASH3B, FGD3, CD83, RAC1, EEIG2, CYBC1, GBP4, KLF10, HDAC7, CD99, MYADM, PHTF2, HSBP1, NDUFB4, GZMH, SLC1A4, HNRNPF, RPS20, DDX3Y, RPS3, FTL, RAB27A, RPL32, POLB, RPS9, TMEM14B, RRP9, PDCD4, ANKRD28, RAC2, SYPL1, DOCK8, TNIK, SAT1, ATP5MC2, ILK, RANBP1, CD3G, FUT8, PLPP5, UBE2F, ARFGAP3, STAT5A, SEPHS2, ADK, TSG101, IFI35, PHF20L1, TGFB1, RBM3, ARL6IP6, LRRC28, SLAMF7, INPP5F, RPL35, LCP2, PNISR, CD3D, LAMTOR1, RPL26, IFI16, PROSER1, RPL35A, CFL1, DEK, MAP4K5, ALG3, SRGN, NDUFS8, TMEM14C, TMEM123, ADGRE5, ITSN2, MAX, EIF5A, CDC42SE1, CCDC107, SNX10, TAGLN2, BBIP1, CD109, NHP2, GALM, CEMIP2, DNPEP, ELAPOR1, CHN1, UBXN4, PUS7, SOD2, JAML, ARNT, CNIH1, SOX4, ARL6IP5, MTHFS, PTPN11, POLD2, NDUFV2, SELENOH, CGGBP1, PTPRE, ARPC2, RPL11, RPL18A, DDX39A, EVI2B, CD226, DCP2, CALM3, ZCRB1, CCL20, CD37, NDUFS7, CD2, INPP5K, RPIA, MYDGF, SCNM1, LGALS1, NIBAN1, SEL1L3, DRC9, ETV7, RHBDD2, PEA15, TYMP, MCUB, MIS18BP1, SLC25A5, BAG1, GNG5, SH3BGRL3, PELI1, RPS6KA1, TNFSF14, MT-ND4, PDE4D, EIF4E2, ANTXR2, MSC, CANX, PITHD1, CXCL13, RPS19, RARA, TSC22D4, ABCE1, LARP7, PCED1B, S100A10, ITGA2, GBP5, CEP57, PABPC4, NDUFV1, SOD1, SLC44A2, ETV1, TSEN15, CFLAR, KLF6, GRPEL1, PLEK, BEX2, TRPV2, PRDM1, BID, RPS8, FKBP2, CMSS1, RNF126, RPL36A, ARHGAP9, GPATCH4, SDAD1, NUCLEOLIN, POLR1C, IGFLR1, IGF2R, ARMCX6, NFKBIA, RPL29, NUDT5, ALOX5AP, RAD21, GOLGA4, PPDPF, VDR, FKBP4, RECQL, BNIP3, PABPC1, SCAND1, AMD1, PRKAR1A, MT-ND5, CNOT9, C5orf24, HLA-DQA1, RPS16, VPS25, HMGB1, CD2BP2, MCM6, MT-ND4L, RPL12, HLA-E, CCDC86, TWF2, CCT7, PTMA, TNFSF4, MYL6, DNPH1, CALM2, MICAL2, LYAR, ARF6, ZC3H12C, PES1, CTSA, NDUFA12, HDIP1, LIMD2, POLR1H, CCL4L2, TNFRSF10A, CCND3, DDX17, PFKP, UTP4, CDKN1A, KDM5B, FOXP4, ADAM19, GPSM3, IRF2, UQCRC1, LTBP4, XCL2, RPS28, SERBP1, MATK, CYLD, STOM, ASXL2, RALA, MDFIC, CHST12, OSTF1, CCR5, ID2, PAG1, UPP1, SGK1, TRAF4, SLC39A10, ANKRD37, XBP1, PDE7B, AIFM2, SYNE3, RACK1, RPLP2, MEF2A, CALR, MPST, RPL24, RHEB, RBPJ, SNX9, ENO2, CTSB, RPS3A, PTPN22, GMFG, PLEKHF1, TCP1, SRSF2, BACH2, HOPX, AP1S1, NDUFAF4, SPRY1, PFKFB3, BATF3, MT-ATP6, CCNDBP1, TFPT, RPL6, HSPE1, WDR74, THEMIS, FURIN, CCL3, IMP4, TXNDC17, CD47, TTN, NAP1L4, RRP12, SDCBP, EEIG1, PTPN6, CDC42EP3, LRP10, PRKAR1B, PAK2, ZBTB32, LRBA, UBALD2, CD70, EEF1A1, ITGB7, NDUFB3, JOSD2, HDLBP, IRF2BP2, UCK2, CHST11, RPL9, RPS7, ATP5F1D, NFATC3, SKA2, PRDX3, IFI27L2, RCAN1, TCIRG1, MAT2A, EPS15, NDRG1, PPRC1, RPL19, RPL39, ATXN1, ZNRF1, CKLF, UCHL3, ICAM3, BBLN, ARPC3, CARD16, NICOL1, ZNHIT1, RPL34, PRMT1, F5, PTPN7, TUBA1C, CD52, STX10, GNG2, HLA-DMA, EML4, ETS2, MPHOSPH8, DKC1, EWSR1, DBI, MBP, VIM, TMSB10, C14orf119, NRDC, PTPRC, RPS15A, RHOG, TRMT10C, RPS6, RANGAP1, SMIM19, PDCD5, USP48, ATP1A1, RUNX2, DENND10, TNFRSF18, AK6, RPS12, RPL5, RB1CC1, SMIM29, HCST, GCLM, CD247, SATB1, TPM4, MACF1, GIMAP4, TOMM22, NBL1, IPO5, FIBP, PMAIP1, IFI44, ATP2B4, HSPD1, CAPG, SLC25A38, RSL1D1, PAPOLA, IFT57, NUCB1, RPL37A, PNO1, RPS25, MYL6B, RHOA, LMNA, NDUFB10, LSM10, SUCO, MIIP, NEDD9, EPC1, RPL41, SYNCRIP, SRGAP2, MYO1G, EPSTI1, CRYBG1, MAPRE2, CLINT1, ACTA2, STX11, ADGRG1, SEC11A, TSLIG1, UBE2E3, SFXN2, ZYX, TBX21, TIFA, FCMR, CNBP, TMEM179B, EEF1D, CHMP4B, PRDX5, MRPL3, TALDO1, SERPINB9, ISCA1, TC2N, ENTPD1, CCT5, MMD, CD320, SAT2, ELL2, BLOC1S1, TET2, GNLY, KLF3, VEZT, CCT3, GRWD1, CD7, AIP, THYN1, RPL13, SLC2A8, RFC1, ITGA1, WDR46, PSTPIP1, TRAPPC1, HK1, ERLEC1, EVI2A, XCL1, ETS1, SP140, RPS21, TNF, USP33, NUDT21, DDB2, NOC2L, NOP16, CMC1, CYBA, RAB11FIP1, MAML2, CTSD, ATP10D, SRP14, BICDL1, STK4, KIF20B, JUN, CCND2, PRF1, RPL7A, ITGAE, PPP1R2, GZMA, AKAP11, ANP32E, RIOK1, DARS1, MDN1, CD8A, GNL2, CAPZA1, ITM2C, ARL3, MT-CO3, ESF1, GADD45A, GRIPAP1, PRDX6, OSTC, ADGRG5, PDLIM4, BHLHE40, BIRC3, TOMM40, RPL27, PHF6, IFITM2, CYCS, RPL14, TNFSF8, SIT1, LBH, RAP1B, NAMPT, STK17B, STAT3, PRR14, TIMM8A, UBA3, CALCOCO2, TRADD, EIF4A2, ENO1, LYST, MYO1E, SNAP47, PLK3, RAP1A, NABP2, ARPC5, NT5C, PIN4, CCR7, CHMP5, CCL5, POLR2G, HLA-DRA, ATP6V1B2, MTSS1, MRTO4, HSP90AB1, CYSTM1, RTF2, TOMM20, RELL1, EXOC2, PTPRJ, S100A6, PTMS, EIF3F, RPL28, KLRC2, RPS2, EED, CTSW, FYB1, HNRNPAB, SNRPF, SPPL2A, SEPTIN7, COTL1, HNRNPDL, CALHM2, MANF, PYCARD, ZC3H12A, BCL2A1, SLC27A2, CEP15, SYNGR2, RPL23A, SLA2, MRPL14, GPR18, IL23A, JAK3, RPL8, MT-CYB, CD8B, MDM2, CBLB, ITPR1, TRAT1, USP36, GLDC, IVNS1ABP, LAG3, TOMM7, ILF2, TLE5, ATP5MG, RPL3, DGKH, TUBA1B, IL7R, HLA-DRB1, F2R, NUTF2, CLTA, SRI, ANP32B, ACAP2, TOP1, REX1BD, DBN1, RPL22L1, CENPV, CTPS1, CIAO2A, CEACAM21, GTPBP4, NOLC1, SRSF7, DNAJC15, BTG3, SYT11, MT-ND1, WNK1, GZMK, DPH2, RAPGEF1, TNIP3, C1QBP, UQCRB, FEZ1, RPL37, IRF3, NCKAP1L, PRDX1, TESPA1, CORO1A, SNRPE, CXCR6, SLC7A5, OTUD4, NFIL3, CD96, IQGAP1, LEPROTL1, RPS23, ATG2B, PHLDA1, DHRS7, ICAM2, SH3KBP1, RIPOR2, TARS3, ANXA1, EVL, H3-3A, RSBN1L, TAGAP, RPF2, CCNI, SLC29A1, RPL15, RPL10A, AHCY, AREG, UXT, CAMK1D, AKAP13, NANS, RPS26, SVIL, GBP2, MIDEAS, IER3, ELF1, RPL31, SSH1, ATP5MC3, EIF2S1, FBL, USP22, ABI3, TAX1BP1, MCOLN2, TNS3, RPS27, TMEM59, DEF6, HAVCR2, CSF1, PDE4B, GADD45B, LGALS8, ARF5, KLRB1, HSPA5, TUBB4B, LSM7, GPR183, RPS29, RCN2, LRRN3, RPS15, SH3BGRL, LAYN, TIGIT, EIF4A1, EEF2, RPL4, PBX4, TNFRSF9, NUDT22, RPS27A, AFAP1L2, PIM3, TRAP1, MT-CO1, GALNT2, SIRPG, HNRNPA0, CD3E, TCF7, ARHGAP15, DDRGK1, FOXP1, RSBN1, NCOR1, LYSMD2, ARSG, TRIM8, PHB1, NDUFC1, LMO4, NCF4, YBX3, NINJ1, SAMSN1, RPL30, ACTR2, GPRIN3, FTH1, REEP5, SOCS3, RNF115, ZAP70, ZBED2, LCK, DDX24, TBK1, EIF5B, PITPNC1, SHC4, HMGA1, AGFG1, ACAP1, RPS4Y1, CD63, STAT6, EDARADD, PDCD1, ARL6IP4, CDK4, IFRD2, RAN, PSMA1, NOP56, CAPZB, MRPL41, RPLP0, PLSCR1, ARHGAP30, RAB3GAP1, SLC9B2, ARHGEF6, IKBKB, TSPAN5, PPP4R2, RPS24, SHISA5, LAPTM5, NIFK, PCSK1N, GPR25, ESYT1, CD69, COX8A, GABARAP, FDPS, C15orf40, SGMS1, MFSD2A, RPS5, REL, GNL3, RANGRF, MRPS11, CAP1, HINT1, TUBB, COPE, KLRC1, LRRC59, MT-ND3, TRAFD1, TIAM2, ARMCX3, CD28, RPL22, TAF1D, ARL4C, RPS4X, RPS17, BATF, EBNA1BP2, GOLIM4, SRM, IFITM10, ACP5, NPC2, NKG7, ZFP36, IL2, CLIC1, DIMT1, IKZF3, SRPRB, POLR2H, EIF3E, NOTCH1, TADA3, MYL12A, ARPC1B, PDE3B, SERP1, CARHSP1, ITGB1, SYTL3, NFKB1, RPL13A, RHBDF2, CERS5, MT2A, TBC1D4, S1PR1, LASP1, IMPDH2, NXT1, PPP6R1, ATP2B1, FKBP1A, PPM1B, BLTP3B, KCNN4, NT5E, DYNLRB1, CEBPZOS, ODC1, ITM2A, PTP4A1, DCTPP1, NDUFS5, DDIT4, HMGN3, CD44, C12orf57, CRTAM, SEM1, ETHE1, DNAJC2, CASP3, SHMT2, RPS18, LIMA1, CDKN2A, LY6E, INSIG1, BTF3, TSPO, GNPTAB, CD27
Column: EJI-55-e202451371-s001.csv--X

Genes (447): UTRN, MDK, HELB, S100B, LIPA, COTL1, TAP1, TMEM134, TREX1, TBC1D1, RPL7A, PGAP1, LNPEP, ITGA5, SAMD9L, RPS27, CLDND1, TARBP1, NFATC2, APOBEC3H, SOCS1, NDUFB7, ITGB2, SMARCD3, APOL2, RASGRP3, GZMM, FYB1, MOV10, IFIT5, TMX1, RPL36A, SLC52A1, ZNF391, ANXA6, AZI2, GIMAP8, PACSIN1, LAMTOR4, RTP4, CTSS, RALB, STX17, RAB9A, RNF31, HELZ2, PTGDR, TRIM38, EML4, IFITM1, EOMES, CDC42SE2, CRYBG1, AIM2, IFI44L, GSN, GBP4, ST6GAL1, TRAPPC6A, PPM1K, EPHA4, ARAP2, TNFSF8, TMSB10, TMEM9, PARP15, CARD16, DYNLT1, MX1, CMTM7, MLLT3, IRF7, BTN3A3, OGFR, ST8SIA1, ZCCHC2, ACSL5, APOL6, F2R, CDHR1, FCRL3, XAF1, SMCHD1, HEXD, LBH, DDX60L, ADD3, IL32, TGM1, GPR183, PLSCR1, CHST12, DGCR6L, RPS25, TMEM109, NEXN, SAT1, PSMB9, IFIH1, GSTM1, CNP, CYP1B1, IFIT1, RGPD3, JAKMIP2, PML, N4BP1, RPL3, VAMP5, LAP3, MYL12A, GBP1, HERC5, NAPA, MKRN1, SLC38A5, TRIM5, CD47, EEF1A1, TC2N, CCND3, IL16, HDDC2, LY6E, ESD, PLEKHA5, CAPN2, CD27, CPNE7, HLA-F, RPS15A, FGFBP2, GSDMD, XRN1, STOM, HLA-C, DDX3Y, SH2D1A, PHPT1, EIF1AY, RSAD2, LGALS3BP, PI4K2B, APOL1, CD74, CMTR1, CCR7, SORL1, HLA-B, KYAT3, TNFSF13B, KRT1, RAD51B, IRF2, SMAGP, GIMAP1, TRIM21, RCAN2, NEDD8, ANXA1, RPL27A, SIDT1, CHMP5, CYBA, SHISA5, GZMK, DDX60, HLA-A, RAB27B, IFIT3, NXPH4, TTC39B, FCMR, IRF9, TENT5A, ZBP1, PLEK, CXCR5, CHRNB1, PSME2, ZNFX1, SYNE1, DRAP1, TRANK1, BST2, TMOD2, PSTPIP1, LYSMD2, SFMBT2, ERP29, PARP3, ERAP2, TLR3, TMEM123, SNTB1, TINF2, ARHGAP25, MLKL, CD48, TMEM63A, LAPTM5, PARP4, PGLS, ISG20, ANXA2R, PTPRM, TRIM22, RIGI, TPRG1, SELL, IFI6, DTHD1, AOAH, TOMM7, PRMT2, DYNLT3, RESF1, TRAFD1, UBE2L6, TMSB4X, E2F3, UBA7, TRADD, PSMB8, SPATS2L, EIF2AK2, CMPK2, SMS, STAT1, IL15, GIMAP6, CASP4, PTK2B, KAT2A, IFIT2, CD53, CNDP2, CMC1, SRGAP2C, RCSD1, MS4A1, BBX, PHACTR2, FLOT2, GIMAP2, F2RL1, FAAH2, DKK3, KCNA3, TMEM171, TAPBP, LPIN2, SMIM14, MCUB, APOBEC3G, TAP2, DGLUCY, AP3S1, GIMAP5, NT5C3A, PLP2, ABHD14B, SOCS3, SYNE2, SLFN5, NUDT1, LCP1, FBXO6, RNF213, NUB1, SIRAL2, NPC2, MBP, TMEM229B, IL15RA, RPS8, PALM2AKAP2, BAG1, SLC18B1, HSD17B4, OAS3, LGALS9, RPL13, RPS23, CCDC85B, RPL23A, LAMP3, NLRC5, OAS2, GPAA1, MGST3, PSMB10, NEK7, NOD2, RPS3, C1orf21, PARVG, TBCD, GSTK1, BICD1, RPS28, RPL30, KLRG1, CD68, RAC2, GLRX, ADAR, GPR155, SH3BGRL, PYURF, GGA2, TYMP, IDH2, GALT, FAS, MAP3K8, MNDA, IFI44, LTB, GBP3, EPSTI1, PDCD4, PYHIN1, PLAAT4, TAF9B, PARP9, PTGDR2, PARP12, ANXA2, CD38, PRKD2, KDM5D, B2M, MMP24OS, PRDX4, ISG15, EEF1D, PARP11, PNPT1, GIMAP4, ENC1, CARMIL1, CHI3L2, TMEM179B, BCAP31, CD164, PARP14, CXCL8, BLVRA, EHD4, RPS14, GPR180, USP18, CD28, MT2A, HFE, MBOAT1, RNASET2, CD8B, TNFRSF14, TNK2, IRF1, STAT2, JADE2, MYD88, NMI, HERC6, CADM1, BEX3, ETV7, MX2, MVP, DUSP22, TRIM34, UTY, MRPL10, RBCK1, DENND2D, CST7, USP9Y, MYCBP2, RNASEH2B, SLC66A3, SAMD3, ITM2B, SCARB2, SEPTIN9, SETX, DHX58, OASL, SUSD3, COL18A1, IL9R, TRAT1, RSRC1, IFI16, RPLP2, PHF11, IQGAP2, SCML4, DTX3L, ADA, SLC39A10, RPS4Y1, RABGGTA, RPL26, TRIM25, SAMHD1, TDRD7, HSH2D, SP100, RIPOR2, TNFSF10, CXCR3, CD8A, FANCA, PARP10, CCR4, TMEM140, PPP2R2B, SHFL, DNAI3, PLCL1, NDUFAF3, SAMD9, PSME1, EFR3A, MT-ND6, GNG5, RPL41, SP140, ARLN, BTN3A1, ZBTB38, TRIM14, OAS1, PILRB, IFI35, GIMAP7, ATRIP, INPP4B, RPS24, PLXDC1, CASP1, DNAJC19, HLA-E, SP110
Column: EJI-55-e202451371-s005.csv--gene_symbol

Paper: PMC11739669
